Paper: PMC7948956
Source: Rummagene, which extracts columns of genes from supplementary tables. Genes are given as human symbols even where the study used another organism, and not in the table's order.

Column: mmc1.docx-2-
Caption: Figures and Tables
Genes (82): ABCC3, ACTA2, AKR1B10, AMBRA1, ANXA1, APLN, ARHGEF26, BAG2, C1QTNF1, CAAP1, CAMP, CDK1, CENPA, COL5A2, COL6A1, COX6B2, CRISPLD2, CTSK, DIABLO, DKK3, ELN, EMILIN1, ENG, ENOPH1, FGFR3, FHIT, FHOD1, FSTL1, FZD1, GAS1, GDF6, GPN1, GPRC5B, GPX3, GSTA1, HRG, HSPB7, KCNQ1, KLF12, LAMA4, LAMB1, LBH, LOXL1, LTF, LUM, ME2, MGP, MMP9, MRC2, MRPL33, MUC13, MXRA8, NCOA6, NID2, OLFML3, PDGFRA, PPIC, PREX2, PROCR, PRRX1, PRSS23, PTGIS, RAB11FIP3, RAB25, RGS3, ROBO1, S100A8, S100A9, SCARF2, SERPINH1, SETBP1, SLIT3, SNCG, SRXN1, STK39, TAGLN, TAP1, TFPI, TGFB1I1, TIMP3, TM4SF1, TMEM204
